Paper: PMC12527992
Gene lists read by software from the paper's tables and supplementary files (Rummagene). Names were converted to human gene symbols, whatever the organism studied; row order is not kept.

Column: IMT2-4-e70058-s002.xlsx-S12-Unnamed_1
Genes (6): C4A, CD4, C3, SLC25A5, C2, C5
